Source: Rummagene, which extracts columns of genes from supplementary tables. Genes are given as human symbols even where the study used another organism, and not in the table's order.

Genes (432): ABI2 ACAA1 ACAA2 ACAT1 ACAT2 ACP1 ACTN4 ADAP1 AGAP2 AGAP3 AGR2 AGR3 AIFM1 AKAP13 AMPH ANKRA2 ANKRD27 APC APP ARF1 ARF3 ARF4 ARF5 ARF6 ARFGAP1 ARFIP2 ARHGAP35 ARHGDIB ARHGEF25 ARL1 ARL2 ARL3 ARL5A ARL5B ARL6 ARL8A ARL8B ASB11 ASB9 ATP5F1B ATP5F1C BAG2 BAIAP2 BAIAP2L2 BARD1 BCL3 BIN2 CAB39 CAB39L CBR4 CBS CCNA2 CCNB1 CCND1 CCND3 CCNE1 CCNK CCNT1 CCNT2 CDC34 CDC42 CDK5R1 CDKN1B CDKN2A CDKN2C CDKN2D CENPM CEP57 CFB CHMP3 CLINT1 COG4 COPG1 CRMP1 CSF3R CSNK2B CUTC CYCS CYTH3 DBF4 DDT DDTL DDX10 DDX18 DDX19A DDX19B DDX20 DDX25 DDX39A DDX39B DDX3X DDX3Y DDX41 DDX47 DDX5 DDX52 DDX53 DDX6 DENND5A DHH DIABLO DIO3 DIRAS1 DIRAS2 DLD DMD DNAJC10 DNM3 DOCK8 DOCK9 DPYS DPYSL2 DPYSL3 DPYSL5 DST DUSP10 EEF1B2 EHMT1 EIF4A1 EIF4A2 EIF4A3 EPN1 ERCC3 ERP27 ERP29 ETFB EXOC2 EXOC8 EXOSC1 EXOSC2 EXOSC3 FAF1 FASN FCHO2 FDX1 FDX2 FEN1 FNBP1 GABPB1 GAPDH GAPDHS GEM GIMAP2 GIMAP4 GLRX3 GMIP GNA11 GNA12 GNA13 GNAI1 GNAI3 GNAO1 GNAQ GNAS GNAT1 GPX1 GPX2 GPX3 GPX4 GPX5 GPX7 GPX8 GSR GUSB HERC1 HERC2 HRAS HSPA1A HSPA1L HSPA2 HSPA5 HSPA6 HSPA8 HSPA9 IFNAR1 IHH IL6ST ILK ING4 IQSEC1 ITGB3 ITSN1 KANK2 KEAP1 KIF23 KLHL12 KLHL2 KRAS KRIT1 LALBA LDLR LIG4 LRPAP1 LYZ MAPK11 MAPK13 MAPK14 MCF2L MESD MET MIF MRAS MST1R MTPN MTSS1 MYO5A NDEL1 NDOR1 NDUFAB1 NFKBIA NNT NOTCH1 NRAS NUP58 OCLN OCRL P4HB PACSIN1 PACSIN3 PDCL2 PDIA3 PDIA4 PDIA5 PDIA6 PDILT PEX5 PIK3CA PIK3R1 PIK3R2 PKN1 PLCB2 PLCE1 PLXNA1 PLXNA2 PLXNA3 PLXNB1 PNPT1 POR PPFIA2 PPP5C PRDX1 PRDX3 PRDX4 PRDX5 PRKAR1B PRKAR2A PRKAR2B PSMD10 PSME1 PTK2 PTK2B PTPN11 PUF60 PVR QSOX1 RAB11A RAB11B RAB12 RAB14 RAB18 RAB1A RAB1B RAB21 RAB22A RAB23 RAB25 RAB26 RAB27A RAB28 RAB2A RAB2B RAB30 RAB31 RAB32 RAB33B RAB35 RAB3A RAB3B RAB3D RAB3IL1 RAB43 RAB4A RAB4B RAB5A RAB5B RAB5C RAB6A RAB6B RAB6C RAB7A RAB8A RAB9A RAB9B RAC1 RAC2 RAC3 RAD9A RAF1 RALA RALB RAN RAP1A RAP1B RAP2A RAP2B RAP2C RAPGEF4 RASA1 RASEF RASL12 RASSF5 RCC1 RECQL REM1 REM2 RERG RFXANK RHEB RHEBL1 RHOA RHOB RHOC RHOQ RHOU RIT1 RNASEH1 RND1 RND3 RPE RPGR RPL30 RRAD RRAGC RRAGD RRAS RRAS2 SAR1A SAR1B SDS SDSL SERPINA1 SERPINA10 SERPINA5 SERPINB1 SERPINC1 SERPIND1 SERPINI1 SFN SGSM1 SH2D3C SH3GL2 SHH SNX33 SPTAN1 SPTB SRPRB SRR STIM1 STX12 STX1A STX6 TBCA TERF1 TIAM1 TLN1 TLN2 TMX1 TMX2 TNKS2 TRIP10 TRPV3 TUBA1A TUBA1B TUBA1C TUBA3C TUBA3E TUBA4A TUBA8 TUBB TUBB2A TUBB2B TUBB3 TUBB4A TUBB4B TUBB6 TUBB8 TUBG1 TUBG2 TUSC3 TXN TXN2 TXNDC17 TXNDC5 TXNIP TXNL1 TXNL4A TXNL4B TXNRD1 UBE2A UBE2B UBE2C UBE2D1 UBE2D3 UBE2D4 UBE2E1 UBE2E2 UBE2E3 UBE2F UBE2G2 UBE2I UBE2K UBE2L3 UBE2L6 UBE2M UBE2N UBE2NL UBE2S UBE2T UBXN7 UNC119 UTRN VAV1 VIM VTI1A XPO5 YWHAB YWHAE YWHAG YWHAH YWHAQ YWHAZ ZDHHC17
Column: pone.0147612.s005.xls-S1_table-Unnamed_6
Caption: and 437 human proteins using 0.5 as the PSS score cutoff (Fig 3B and **S1 Table**)  M. tuberculosis-human PPI network predicted by the PSS-PPI method.(XLS)  Click here for additional data file

Paper: PMC4723085
